Paper: PMC3519375
Gene lists read by software from the paper's tables and supplementary files (Rummagene). Names were converted to human gene symbols, whatever the organism studied; row order is not kept.

Column: mv-v18-2805.nxml--Marker
Caption: 1-Step PCR (Catalog #M7132, Promega, Madison, WI). Primers used for RT–PCR are listed in **Table 2**  Primers used for RT–PCRALDH1ABCG2NanogOct4GAPDH
Genes (6): POU5F1, RB1, ABCG2, PAX6, VSX2, ALDH1A1
